Paper: PMC9446846
Source: Rummagene, which extracts columns of genes from supplementary tables. Genes are given as human symbols even where the study used another organism, and not in the table's order.

Column: 12920_2022_1349_MOESM5_ESM.xlsx-Sheet1-Table_13_Zebrafish_homologues_of_51_human_DCM-associated_genes
Caption: A set of **5**  Additional file 5. Zebrafish homologues of 51 human DCM-associated genes
Genes (48): ABCC9, ACTC1, ACTN2, ANKRD1, BAG3, CSRP3, DES, DSG2, DSP, DTNA, EYA4, FLNC, GATAD1, ILK, JPH2, LAMA4, LDB3, LMNA, LRRC10, MIB1, MYBPC3, MYH6, MYH7, MYL2, MYL3, MYPN, NEBL, NEXN, NKX2-5, NPPA, OBSCN, PDLIM3, PKP2, PLEKHM2, PLN, PRDM16, PSEN1, PSEN2, RBM20, SGCD, TBX20, TCAP, TNNC1, TNNI3K, TNNT2, TPM1, TTN, VCL
